Paper: PMC10835055
Source: Rummagene, which extracts columns of genes from supplementary tables. Genes are given as human symbols even where the study used another organism, and not in the table's order.

Column: pnas.2320237121.sapp.pdf-97-Unnamed_0
Genes (13): C12orf57 C2 C3 C4A C5 C6 C7 C9 H1-0 HM13 HMX1 HSPB8 SUPT20H
